Paper: PMC10815675
Source: Rummagene, which extracts columns of genes from supplementary tables. Genes are given as human symbols even where the study used another organism, and not in the table's order.

Column: ijms-25-00888.nxml-Table_2-RBP
Genes (8): QKI HNRNPH1 MBNL1 CNOT4 FUS PCBP2 PCBP4 RBM6
